Paper: PMC3877965
Source: Rummagene, which extracts columns of genes from supplementary tables. Genes are given as human symbols even where the study used another organism, and not in the table's order.

Column: 1471-2105-14-371.nxml--Gene
Caption: and statistical p-values of the log-rank test from Step 1 are listed in Table **3**  List of the 16 genes identified and their p-values from the log-rank testOCLNPAK2PKP1PRKCDPRKCQSATB1STK24TJP1
Genes (8): HMGB2 DSP KPNB1 MAPT DNM1L LMNB1 ADD1 DSG2

Column: 1471-2105-14-371.nxml--Gene_1
Caption: and statistical p-values of the log-rank test from Step 1 are listed in Table **3**  List of the 16 genes identified and their p-values from the log-rank testOCLNPAK2PKP1PRKCDPRKCQSATB1STK24TJP1
Genes (8): TJP1 PKP1 SATB1 PAK2 STK24 PRKCD OCLN PRKCQ
